Gene lists read by software from the paper's tables and supplementary files (Rummagene). Names were converted to human gene symbols, whatever the organism studied; row order is not kept.

Genes (5): ACE BEST1 CRP MPO NDP
Column: 12872_2023_Article_3304.pdf-7-VEGF

Paper: PMC10239597
